Source: Rummagene, which extracts columns of genes from supplementary tables. Genes are given as human symbols even where the study used another organism, and not in the table's order.

Genes (5): WIF1 PRKCB SFRP1 ACTB SFRP2
Column: oncotarget-08-36354.nxml--Gene
Caption: was used as an independent reference gene. The primer sequences were shown in Table **3**  Primer sequences used to amplify bisulphite converted DNA in qMSP analysisSFRP1SFRP2WIF1PRKCBACTB(1)ACTB(2)

Paper: PMC5482660
